Paper: PMC10993278
Gene lists read by software from the paper's tables and supplementary files (Rummagene). Names were converted to human gene symbols, whatever the organism studied; row order is not kept.

Column: ao3c09536.nxml-Table_6-atom
Genes (6): C9 C5 C6 C4A C3 C2
